Paper: PMC8728662
Gene lists read by software from the paper's tables and supplementary files (Rummagene). Names were converted to human gene symbols, whatever the organism studied; row order is not kept.

Column: jgo-33-e7-s002.xls-jgo-33-e7-s002-Unnamed_1
Caption: upregulated in NDB and 85 genes were significantly upregulated in DCB patients (Fig. 2B; **Table S2**)  Table S2Differentially expressed genes between NDB and DCB tumors
Genes (179): NEFH, ARHGAP42, PKN1, COL8A1, RHEX, PCP4L1, NTM, IQCB1, MARK1, FXYD3, NGFR, HTR1D, CPA6, TRIM38, LRATD2, AXL, COL11A1, MUC12, SOX13, SGK1, SULF1, AQP3, FN1, RBM20, MTHFD1L, MMD, EGR1, KRT31, NID2, RTN4RL2, MAOA, EDARADD, POSTN, DENND5B, KDELR2, PRAME, GRB14, IKZF2, IFITM10, P2RY1, PRSS12, TCHP, GAL, ATF3, CDK3, HLA-E, ZNF469, HBG1, PPP1R15A, PRKCA, CC2D2A, MX1, FANCE, COL6A3, GLTP, PSG2, KCNJ2, SLC39A14, KCNN4, EPB41L1, C11orf24, PXDN, IMPDH2, TENM3, HERC6, ACTN1, ADAM19, OTOP3, PTH2R, ADAP1, GBP4, PAX9, FERMT2, EVPLL, ALDH1B1, GRAMD1B, PIP4P2, ADAMTS12, KRT13, GOLGA6L9, TMEM163, PIWIL1, KLF4, TENT5B, ZFP36, PMEPA1, LGALS9C, FOS, CDKL2, PLAAT4, APOBEC3B, SP8, GBP6, APOL1, ZNF81, ALDH18A1, BCOR, BIRC3, EMP3, LEPR, DYNAP, SFRP2, YTHDC1, NT5E, DPYD, APOL2, HAS3, MORF4L2, AIM2, ASS1, EGLN3, NIBAN1, ITPKC, GBP2, KIF26B, MMP11, KIAA1549, TRIM9, SLCO1B1, GLT8D2, LRRC63, SPRR3, RARRES1, GBP3, RPSA2, JARID2, PAQR5, FOSB, TBX18, IFI16, ZNF431, SH3KBP1, TMEM181, MMP3, HBG2, LRRC8B, F2R, GBP1, ZNF234, THY1, RP1, POC1B-GALNT4, STX2, CLMP, WDR54, CMKLR2, FJX1, SERPINA1, IDO1, CLCA4, TLE4, LGALS1, DHFR2, MOV10L1, PRSS23, SLC39A4, TMEM263, ZNF177, MAGI3, RGS4, REN, CYP4X1, ITGA5, KRABD4, LOXL2, CSMD2, CROT, PHLPP1, POTEI, C21orf91, ABCB11, SCML1, ACMSD, KRT15, CSTA, COL5A2, MUC4, SERPINB13, SLC52A1
